Paper: PMC12873332
Source: Rummagene, which extracts columns of genes from supplementary tables. Genes are given as human symbols even where the study used another organism, and not in the table's order.

Column: 41597_2025_Article_6487.nxml-Table_3-Code
Genes (5): C2, C3, C4A, C5, C6
